Paper: PMC12852034
Source: Rummagene, which extracts columns of genes from supplementary tables. Genes are given as human symbols even where the study used another organism, and not in the table's order.

Column: Table1.docx-0-GENE
Genes (11): CARD16, IL4R, FCGR1A, TLR5, CX3CR1, F5, ACTB, ELANE, ADRB2, ATM, CCL5
